Paper: PMC13632142 (part 3 of 7)
Source: Rummagene, which extracts columns of genes from supplementary tables. Genes are given as human symbols even where the study used another organism, and not in the table's order.

Column: 13073_2026_1711_MOESM2_ESM.xlsx-celltype_markers-SAA2_mammary_luminal_progenitor
Genes (1521): ATP5MC3 KRT6B GCLM PSIP1 RPS29 IFRD1 CCNQ PTPN2 S100P RAD1 DNMT1 SAR1A NSDHL DDA1 RPS27A RTRAF ATP5PF HSPB1 ESRP1 SH3KBP1 SMIM12 NDRG2 TMCO1 HMGA1 PPIH LRRC1 SIKE1 VAPA RRAGC MTA3 BCAS2 NCOA7 CCT5 DNAJC8 PLS3 PSME3IP1 CHP1 PDCD7 PXDN TYMS TMEM208 MAP2K2 SAT1 CALM2 GPI C1GALT1 CDKN3 EPS8 SLC66A2 VEGFA CYB561 SMTN CSRP1 UCHL3 HMGN3 DMKN UBALD2 BRD4 GGH ID4 SNRNP27 PPP2CA AGO2 EXOSC7 MRPL9 SERF2 PSMC1 AK3 CDKN2A ANXA3 GGCT RPF1 CCT8 RPN1 GIPC1 PAICS TMBIM1 NECAP2 ARF1 HPF1 HSD17B10 GRHL1 CISD1 PSAT1 PURB DSP MAFG VPS72 MAFB PTGR1 CARHSP1 NOL7 DHPS PRSS8 PKP1 CYCS EVA1C MDH2 SLC35E1 SLC25A5 NUTF2 OLA1 PDLIM1 CENPU CALR SEM1 TMEM248 NECTIN4 RPP30 ST14 HES1 UBN1 MXI1 CCDC90B PRELID3B TSEN15 NUSAP1 TMUB1 HLA-F ANXA11 EIF3J POLR2F MTHFD2 NAPRT TFDP1 THAP7 GNB2 ABT1 RAB9A SMARCB1 MRPL45 MPZL1 CNOT7 TALDO1 RPRD1A POR GMCL1 HELLS RIOK3 MPG TXNDC9 GMNN UFD1 PDZK1IP1 HTATSF1 DNAJC21 ID3 POLR2I CHI3L1 UBE2I ZNG1E RBBP4 C1orf52 MLF1 NKAP SLC6A14 RPP25 ALYREF LMNA TSN MYL12B H4C3 RPL37 MLF2 TAF12 RAB25 BICDL2 ANP32A PSMB5 DUSP23 MYC SSR3 GMPS UBE2M PCNA TACSTD2 ACO2 CTTN CLU MCM3 MT1E EZH2 PSMD6 LY6K CIAPIN1 CMC2 NDUFAB1 CKS2 BUD31 PIM1 SCFD1 GLRX5 STK24 PSMC2 BCL3 GALNT3 CD82 OSBPL1A REEP3 SRPRB CCDC91 CBR3 JUNB YES1 MRPS5 HSD17B12 DESI1 RPN2 GMDS TCP1 AARD DHCR7 PPP3CA RAC1 DARS1 NOLC1 PSME4 TPM2 NR2C2AP IRF6 UBAC2 TGIF1 PROM2 HSBP1 MRPL48 NMRAL1 SLC9D1 PEDS1 TMEM134 MAPK1IP1L DDT RUVBL1 PSMD8 FH CLPTM1L VBP1 RPLP1 VDAC1 TPGS2 UBE2Q1 HNRNPH3 PRPF38A NRDC THOC7 RPS21 SSPN ANXA7 SPPL2A VDAC2 UBE2L3 MRPL2 LMO7 DHRS4 CDH3 GNL1 MRPL4 TEX30 PLPBP INO80C PKN2 RPS6KB2 SEC63 HPS1 BABAM1 OXLD1 TPD52L2 CHMP2B ACBD6 KCMF1 SDHB COX5A SDCBP TFG RPIA BTG3 HAPLN3 ELOF1 ERRFI1 RBM26 PRELID1 EIF3I MPZL2 FDPS EIF3K BAIAP2 GJB2 TRIM47 MARCHF6 LAMP2 PSMD11 TAX1BP3 POLR2C TMEM50A ADAM17 DCTD TMEM59 PSMG1 NARS1 MLST8 MRPL13 SEPTIN7 OAZ2 DEK CREG1 BTG2 CENPM APP SSB PYCR1 UCK2 ID1 WIPI1 ADK RBP7 PTPN12 SLIRP NDRG1 MZT1 RPL5 IPO5 SDC4 SFN HNRNPA3 SMC1A BAMBI PPIB PTPRK YIF1A PNRC1 IFI27L2 SMS MACROH2A1 MDFI SMC5 AQP3 SVIP RPS7 DNAJC3 CDKN2B ARF6 KRT16 ENOSF1 SCCPDH SERPINH1 TIMMDC1 BUB3 INSIG1 IMMT BNIP2 LCMT1 MT1F NNMT MED10 SUCLG1 SLC39A1 PSMA4 TUBA4A BRD7 BET1 TSPAN6 SRSF4 LY6D MBOAT2 USP14 ATP5PB NIT2 RAP2B PSMB7 IFRD2 TM2D3 ATPAF1 TNFAIP6 MMP7 PPP1CA FARP1 GRTP1 TMOD3 REXO2 EFNA1 IMP3 LDOC1 UBE2T GLO1 EIF2A FASTK GNG12 RHOD CDKN1A AFG3L2 GRHPR LDAF1 PTPRF EIF4EBP2 E2F4 EIF3B POLE4 PFDN1 HTATIP2 PSMA2 CIMAP1B LYN IK KLK10 BAG1 ARL6IP1 BZW2 TPD52L1 SVIL PLEKHA1 GNG5 CAV2 DNTTIP2 MRPS11 LRRFIP2 RTN4 ARPP19 SPG21 CCT4 SLC2A1 POP7 SAV1 RANBP1 CCDC25 TMEM176A MPLKIP COX7B SIGMAR1 AAK1 MT-CO3 PCNP DRG1 SDHA PACSIN2 CACUL1 PSMD2 PDHA1 ANP32B H2AX LSM2 ARL4A TAF1D ATP6V1B2 NAA50 S100A16 IARS1 UBE2C CETN2 HACL2 KPNA2 EIF3D SBDS GAN GAS6 FRG1 HNRNPL RAD21 TUBB6 RBMX2 BRCC3 PKM TOMM22 SNAPIN LRRC41 SOCS3 SSU72 PDCD10 PPA1 DDX1 ARHGEF35 CDK1 GNAI3 ST3GAL4 KHDRBS1 RSU1 RPL38 STOML2 CIAO2A PSMA7 POLR2J RAB11A TGS1 STRAP KCTD1 CLDN3 ETFA STMN1 PFDN4 DDIT4 MRPS16 ENY2 NOB1 KRT14 DTD1 RAB40B ZFAND1 PMF1 DCTN6 IER5 HMGB2 RRAGA UBL4A SSRP1 HGS DSC2 PPP1R35 RPS19BP1 UQCC4 VCL SOD2 CEP15 LDHA LAD1 ADPGK UBE2D1 PPP4R2 SRD5A3 C15orf61 TMEM126A NR2F2 SNAPC5 PHLDA2 NENF STAG2 DDR1 OFD1 SMAP1 SSBP1 SMCO4 MESD NDUFS6 PITPNB P4HA2 PQBP1 CCNL1 AMD1 CMSS1 EMP2 PDE7A TMEM70 NDUFB8 STAMBP MITD1 PDAP1 IFNGR2 LAGE3 NAA10 PPIA AIMP2 BACE2 ADIPOR1 HDAC1 MRPS7 IFT25 H3-3B TXN MEA1 SS18 EIF2S2 FHL2 GLRX3 SMAD2 MRPS15 ZNF511 WBP2 EPCAM SCGB2A2 SERPINB5 GOLGA7 MRPL36 CHPT1 ST13 BIRC5 MRTO4 SRI RAB7A CCDC34 RPS2 DAP3 COX7A2 RARS1 HIKESHI SF3B4 CHTOP GTPBP6 MBD2 ZNG1A SUN1 CWC25 WDR45B CEP20 XRCC6 KRT6A COMMD2 TMEM60 YTHDF2 KDELR2 ARMC10 SRSF3 RNPS1 PACSIN3 CCT3 MRPS18C STK38L CBR1 RPS27L DAZAP1 SERINC2 C19orf53 WFDC2 CCNY MMADHC CNIH1 MRPL32 TXNL4A PLGRKT MRPL51 RAB5IF FAM32A SRSF10 NDUFB7 NCK1 OSTF1 MRPL14 CNBP COQ9 CRIPT HMGXB4 RPS17 MDH1 MRPL21 PPP1R14C SDC1 ING2 RNF181 BOLA3 WDR83OS TMEM14A SUCLG2 TMEM98 DDX18 CREB3 EBNA1BP2 SUB1 COXFA4L2 MESP1 CALD1 RBFA GCSH CSNK2B UBA2 PGAM1 IMPA2 NDUFA1 GET3 RUSC1 TRIR SPTSSA DNAJB6 TMEM41A FARSA PTP4A2 HPRT1 TOR3A CMAS DSG3 SERBP1 SFRP1 CDC42EP1 MYOF CCM2 ING1 EFNA3 CHMP1A CENPX SAP18 DSC3 SERPINE2 RPF2 ADRM1 DTWD1 BSPRY SRPK1 RRBP1 NELFE CCND3 DLGAP4 BCL7C SRSF8 PPP1R14B TMA16 MVD CDC37 HMGB3 LARP6 RPL4 BRD10 PLSCR1 KTN1 PSMB3 NFATC3 BLCAP SNRNP40 PES1 PUM3 FASTKD4 PIN4 S100A2 RBX1 ATP5MF B3GNT2 KLF10 VMA21 CSTB SELENOS RAD23A TRAM1 MAP2K1 TUSC3 NBL1 HSPA9 UQCRC2 NUDC MAL2 KDSR HEBP2 SAC3D1 MCM7 KDELR3 PRKCSH MSN ECH1 SAP30 MED21 CEBPG DHRS1 TMEM258 WWTR1 UPF3B UBAP2 DPM1 GTF2E2 CWF19L2 YIPF2 CDH1 ATF3 PDCD5 TXNDC12 CP ATP1A1 YWHAQ TLE1 LTBR PIM3 EIF1AX FGFBP2 PERP RRP7A MRPL12 LDLR EBP HDHD5 WASF2 SLX9 GHITM RSL24D1 TRAPPC3 SEC13 TPRA1 BPNT2 YARS1 GLRX2 NAE1 LAPTM4B PMAIP1 CEBPD CENPW ANXA2 SLC10A3 SMC4 FAM50A NUDT5 SUPT16H DCUN1D5 RNF144B CSTA SRM SNU13 NSMCE2 ABCF1 DHRSX HMGCS1 C6orf132 KRT5 PFDN2 KRT23 PDLIM5 TPM1 TIPRL DCTN3 SNRPC HEXA EXOSC3 SF3A3 SLC25A37 LEMD1 HINT2 NT5C3A SNRPG PTEN JOSD1 TNFAIP2 ANAPC16 NRBF2 ERGIC2 KLF3 RCC2 EBAG9 NFKBIA RPP25L ZCCHC17 TRAP1 PNO1 ISG20 ARL6IP6 HP1BP3 MAP3K13 IDH3G FSCN1 SMC3 PPP1R7 MRPS10 ZNF32 PITX1 ECI1 LMO4 PARL COPS6 VPS35 FDCSP NUDT8 SEC61G SUMO2 ARMC1 MAGOH GABARAPL2 PSMB2 SRP72 CITED4 SAE1 DERA SPATS2L PHLDA3 PLPP2 TMEM147 LIF FN3KRP HRAS F11R ZDHHC4 ATP5MK ADGRG1 PPIF CHI3L2 B4GALT4 DUSP1 DNAJB11 S100A9 ESYT2 RPA2 AP1M2 ACTN4 HMGN2 RBM42 MRPS12 ACTL6A RPL36A NPM3 SLBP CAPN2 ZWINT CYB5B USB1 MPHOSPH6 YBX1 ACP1 COPS2 SAA1 TAGLN2 STK3 RAB8A RNF187 NDUFV1 DNAJA3 CXADR DYNC1LI2 COX4I1 TFAM JUP DDOST CEP57 GNL2 TMEM106C COMMD6 SMARCA4 USP53 DNAJC19 NIP7 SAA2 SLC7A5 SLC75A1 OXR1 SDHC EIF6 MRPS18A SYF2 PSMG3 METTL23 UBE2D2 IQGAP1 TERF1 TMEM183A HACD3 DR1 PPIE MGST1 CLDN1 DUT CXCL17 CTBP2 TPI1 PI3 MAFF TRIM29 ATF4 UAP1 FBXO22 KRT17 RAD23B BCAP31 NQO1 ATP5IF1 VPS4A DGUOK EFNA4 MORF4L1 B4GALT1 SEZ6L2 RBMS1 PEF1 ADI1 TUBA1C RTL8A FKBP3 CFAP97 CHCHD7 S100A11 PGK1 SDF2L1 SET POLR3H CD9 MARCHF5 ARHGAP29 RAB2A TXNL1 NOTCH3 H2AZ1 CKS1B HAUS1 HNRNPD SLC25A1 RBBP7 CISD2 POLR2K DMAC1 DPYSL2 GTF2A2 PAPSS1 YIF1B DAP SLC35B2 TMEM45A ENO1 SUN2 OGFRL1 PRKAG2 PRDX2 ENOPH1 CUL4A EMC8 CLDN7 MAPK6 STX10 VPS26A RCAN1 METTL5 TPMT NASP CDC123 GORASP2 SPCS2 CAMTA1 TGFBI SLC25A26 CARS2 VPS4B SYNGR2 SEPTIN9 PELI1 S100A10 ZPR1 CMPK1 SMU1 GADD45A CBX3 PCBP1 USF2 PPP2CB APEX1 ERLEC1 PTTG1 ZNRD2 CYSTM1 NTMT1 CCNB1IP1 HAT1 TM4SF1 ZC3H12A RHEB RPL10 TATDN1 MIA C19orf33 GOT1 UBE2B GRB7 TMEM54 ARL2BP DKC1 ATG3 CLTB PDE4B PCID2 ATP6AP1 ATP6V1E1 ANP32E RARRES1 RALY ASF1B UQCRH TMED1 RAMAC TFRC RASD1 EI24 WIPI2 MYL12A RPA1 MBP NDUFB6 VMA22 ERG28 JPT2 EIF4EBP1 PDIA3 NSMCE4A FXYD3 ADAM15 ANXA1 MED4 TBC1D7 CFAP20 PLAUR BCAP29 COA6 TMX1 SCD BRMS1 LGALS3 CYC1 NCSTN CNN3 CCNC SMC2 ICAM1 TFAP2C MCUB CAPZB WEE1 PYCR2 MIMS2 DUS1L CDCA4 MAPK13 TUBA1B CCT7 CASP4 NFYC GPRC5A PRPSAP1 PRKCI NOL3 S100A14 RFXANK BIRC3 KLF5 NDFIP2 GNPNAT1 COMMD1 KRT81 KARS1 DNASE2 POLR2H FAM3A MRPL58 MRPL46 PLP2 GSTP1 FAM177A1 PON2 LSR ALDH3B2 C1S PSME2 H1-2 MGMT SLC25A4 TMEM176B MALL YBX3 SELENOF MORF4L2 VDAC3 TSLIG1 TARS1 LDHB TECR SEC11A PSTPIP2 IRF2BP2 ZNF326 MRPL19 OPTN CRYAB SLC12A2 MRPL3 AKAP17A HSBP1L1 LYPLA2 PSMD7 RFC4 YDJC CD24 DDX49 PRXL2A MSMO1 CHMP4C UBE2A MYLK WTAP SORBS2 TIMM44 KRT7 MPST DTYMK TMEM123 SH3GLB1 BRI3 GAR1 CCZ1 MRPS18B CFL1 SLC25A6 UTP11 PCLAF CCL20 HADH NMI PHF5A BIK CCN1 ATP5F1A GSTO2 S100A6 MRPL52 TRIP6 EIF4H TMEM126B RPL39 SIAH1 CALML5 CDK16 C1orf122 MICOS10 B4GALT3 DDX21 PIGBOS1 BRD9 DEPP1 EIF4A3 TM9SF2 SNRPA MED8 NAA20 DCAF13 TANK RP9 RND3 RAB1A SFT2D2 LMAN1 P4HB MTAP MGST3 TNFRSF12A URI1 SPTLC1 MTF2 ATP1B3 NDUFAF4 CENPF PPFIA1 MALSU1 PDIA4 SGCE STAP2 PHB2 MCUR1 TOMM40 ASS1 MAP3K20 NDUFA9 IRAK1 TPM4 NELFCD CNOT1 INTS10 ALDH9A1 COX5B YAP1 EAPP NUDT21 ELF3 TAF11 SQLE RALBP1 CHMP3 SYNGR1 PCCA SF3B3 ATP1B1 SRD5A1 GALNT1 H2AZ2 CAPG SDHAF3 ZNF593 MCTS1 LIMCH1 SPINT2 ALG3 ACTN1 PGRMC1 TRA2B SRRM1 IDH2 NGDN NTRK2 MAP7D1 KRTCAP3 HOMER3 AIMP1 RCN2 NDUFB5 PTS ADPRS DERL1 CWC15 UGP2 PSMG2 MTX2 NUDT1 DHRS4L2 CLIC4 DNAJC9 TMEM165 SNRPA1 HSF1 HMCES KEAP1 MT1X RBP1 PSMD14 SH3YL1 COA1 CSRP2 AK2 AP2M1 RPS6 DESI2 SRSF2 PRPS2 MTCH1 TYMP LURAP1L NMB IER2 SMARCD2 CRABP2 NANS LIPH SOX9 GADD45GIP1 SNAP29 GABRP MRPL11 RPS20 RTF2 UCHL5 CHTF8 MAGOHB GOLIM4 HDAC3 EMC2 FDFT1 SLPI MED30 SIRT7 KLHDC3 DSTN TSPAN3 PHGDH TBCC MRPL15 PRDX4 HOOK2 ARF4 CXCL16 FBXO32 NIPA2 RBM8A TSR3 LYPD3 COPS3 CCT6A BUD23 POP4 PIGX RNF126 RNF145 IGFBP3 RNF24 OAT RHOV DRAM2 CBFB EPS8L2 MYO10 ERP44 SNRPB2 ANKRD10 ETF1 PRRG4 LSM5 TAX1BP1 ALG5 CLTA EMD EIF5B CIB1 CNIH4 EBPL DSG2 NR4A2 TK1 DDX56 PTMA TUBB NEDD4L TRAF7 GBP2 CD47 DHCR24 CEBPB EMG1 CYB5R3 RPL39L SQOR RSRC1 OCIAD2 UPF3A PDLIM4 ZFP36L2 RNASEH1 COA4 SPINT1 PGM1 CD59 SDR16C5 PPP1CB APH1A TM7SF3 CKLF CHCHD2 ELOC SNX10 GOLT1B ANXA4 UBE2V2 TIMCC TMEM170A PDXK CTNNBIP1 GFPT1 MT-ND4L CD58 EIF3G CAPZA1 MGP RFC2 DNTTIP1 DYNC2I2 NR2F6 NXT1 RWDD4 SOX4 GAPDH TUSC1 EGLN3 RPL7 CCDC14 SNRPD1 CRB3 LITAF AUP1 EMP1 MKRN1 SLC44A2 YWHAH IER3IP1 PGP ACAT2 COX6B1 ARPC1A NARF TOMM5 RRP36 LAMP1 BTF3L4 USP1 MRPL37 RRP1 ELAVL1 SNRPF AFDN SEPHS1 TSPO CLDN4 APOO CHORDC1 QTRT1 FIP1L1 CHMP5 C14orf119 HACD2 RHBDD2 BRIX1 POLD2 NFIB TACC2 APOD SUGT1 HDGF TMED4 ATAD2 ISY1 TCEA3 NDUFA6 MRPS35 TRNAU1AP RALA TBCB ERO1A PPAN S100A8 PRDX6 H1-10 TRIOBP CSNK1E MRPL47 FAM89B IRS2 DDX27 MFGE8 ECHS1 RBIS LLGL2 NINJ1 LRRC42 CCSER2 BID ARGLU1 CTSV CACYBP CARD19 POLE3 PFN2 DEFB1 SEC11C RPA3 PMEPA1 ARPC5 CFDP1 CCDC47 SMAGP KRT15 CIAO2B LCN2 NDUFB9 WBP11 SNRPD3

Column: 13073_2026_1711_MOESM2_ESM.xlsx-celltype_markers-Fibroblast
Genes (964): WDR74 DPYSL2 LMNA SENP6 TCF7L2 COPS8 STX4 PA2G4 COPS2 TMEM176B COL16A1 ARID5B HSP90AB1 SEC31A DDR2 VEGFA PICALM MAP4K4 MYL9 MAN1A1 MFAP5 SURF4 IGFBP6 MED28 CRK PNRC1 FIBIN AEBP1 SOD3 UGCG RPL24 DNAJB9 LIMA1 FGF7 GADD45G CALD1 C1orf52 MFAP2 NCKAP1 UBE2B ARRDC3 RAP1B EIF4A2 ODC1 ZNF106 TXNDC15 GNL2 PIM1 FOXP1 G3BP1 NRBP1 TWIST2 ECM1 ITGB1 TPST1 ABI3BP GLS ACSL4 C1R ZBTB38 GFPT2 JAK1 LARP6 ITGB5 PRDM2 IL6ST S100A4 TACC1 ANKRD28 GLRX3 AK3 DDX24 MCL1 PTRH2 RBM7 KCNE4 FAM114A1 FAP TRIO RYBP CRYAB SLC4A7 TMEM176A OLFML3 PPIB CLEC11A SELENOK QKI UAP1 IGF1 BGN ID3 NIP7 TOR1AIP1 NPM1 TGFBR3 NID1 CHIC2 DDX18 EIF1AX DNAJC3 EIF4A1 DDAH2 TIMP1 SPON1 S100A13 TPM2 COL5A2 CNN3 MAPKAPK2 CXCL1 RBMS3 MAP1B DNAJA2 BASP1 NBL1 EFEMP2 RELB MYLIP RAB31 MORF4L1 GPNMB THY1 CHMP1B RNH1 CTSK EID1 PHLDA1 TMEM98 LOXL1 EHD2 RRP15 CDKN1C PPP1R15A IWS1 PAM GPRC5A ATP1B3 EIF4H CHMP4B EEF1B2 RNF11 TAF1D MAP1LC3A RPL27A RAN SRM ABCE1 CD44 ITGAV MT2A TOMM7 ITPRIPL2 MMP19 TXNIP MT1M RNF145 RTL8C KDSR LAMC1 RRBP1 ARF4 NDN RBMS1 RSRP1 STK17A DCAF13 LEPROT SRSF3 GLG1 PNO1 LHFPL6 MAT2A ANKRD11 FKBP9 RIF1 SSPN FXYD1 MXRA8 CREM UBC LSP1 SAT2 MPHOSPH10 PAK1IP1 SDCBP ILK ARFGAP3 DPYSL3 TNFAIP2 LAMB1 GPATCH4 SRSF1 CCN2 DRAM1 SNAI2 APOD FOXN3 EMILIN1 ZFAND5 SERPINH1 DTWD1 ECM2 RPL26 RPF2 MAP3K2 DST TRIM44 TAGLN CYB5R3 CTSF PODN ELK3 EIF4E CHID1 VIM EIF2S1 GOLM2 PDLIM7 GLIPR1 PTGS2 C11orf96 HNRNPDL NFIC CAPN2 GEM KLF4 ABL2 TSPYL2 TFPI SPHK1 COL5A1 PDLIM2 ADH5 DNTTIP2 CLK1 RUNX1 FHL2 GNG11 OS9 COL15A1 CYCS SVIL YBX1 AHCYL1 ICAM1 IFITM2 PHLDB1 RBPMS MECP2 SAP18 NOB1 FOSL1 PRSS23 UBE2Z NTMT1 NCOR2 PLPP3 SPARC CERCAM YME1L1 CMSS1 CFD ANKLE2 HOOK3 UBAP1 RPL36AL CTHRC1 CEBPD TLN1 FNBP4 WSB1 ZBTB20 LAMA4 CXCL2 MAFG FGFR1 IMPDH2 PDGFRL DLC1 ZEB2 ITM2B CDKN1A GINM1 ZFHX4 ATP6V0D1 KPNA4 ITGA5 NFIA CSF1 SPAG9 ERCC1 LUC7L IFI16 DNAJA1 AKIRIN2 MED10 RB1CC1 TSHZ2 LGMN CXCL8 CPQ PAFAH1B1 RAB1A TIMP3 TXLNG ISLR HEXIM1 CTSL TENT5A NAA50 HSPA1B GADD45A COL12A1 B4GALT1 RPS10 BZW1 MAP7D1 AK6 GABARAPL1 IL1R1 PJA2 NR4A1 VCP EGFR FLNA AKR1C2 C3 KLF6 HCFC1R1 TUBB6 FILIP1L RARRES2 DNAJC2 DHX36 CLIP1 AHNAK MAPK6 PDLIM4 ASPN MAPRE1 ESF1 ABI2 HNRNPH1 METRNL VAMP2 PRRX1 PLAUR GSTO1 TNPO1 EPAS1 FUNDC2 SLC25A33 ASAP1 FKBP11 MT-ND4L TMBIM1 ABCA1 CCND2 HSPA9 IRF1 GRPEL1 CLIC4 WIPI1 AKR1B1 HSPG2 CNBP RDX AKR1C1 COL4A2 HSPA5 CLTB CLU SMAD5 FERMT2 CNOT2 HEXB CD248 SH3PXD2B STAT3 GSPT1 VKORC1 SERTAD1 JUNB SEC61A1 CFH MT1E PPP1CC WBP4 SFPQ SMOC2 CELF2 ANGPTL4 DUSP1 RBM25 RTN4 ALDH1A1 FGFR1OP2 HMOX1 PMP22 RAB34 CHD1 EBF1 S100A6 REL CAMLG SERPINE1 METAP2 ZPR1 LRRC59 RGCC GOLT1B MRC2 UACA SRPX TUBB2A BRIX1 ANXA5 SAP30BP CXCL3 SRSF5 CAST MGAT1 PTGDS VAMP5 AMD1 ANGPTL2 ZFP36 OSER1 SLC2A3 IFRD2 NIFK NOP16 DNAJC8 SERPINF1 AHI1 HNRNPAB CCDC80 LTBP4 WDR46 ITGBL1 NR3C1 TPBG RBFOX2 PURA CHD9 CD276 TNFAIP3 LYAR AKIRIN1 KLF9 SAV1 GNG12 FOSL2 TRIP10 BLOC1S2 HDLBP HSD17B11 EEF2 THBS1 EIF5B COQ10B TXNRD1 FNIP2 LOX GADD45B SAR1A MAFF COL6A2 MRFAP1 PPIL4 SPON2 SLC3A2 MFAP4 SELENOM LTBP2 KANK2 HNRNPA1 CAV1 C12orf75 WDR82 HECTD1 TMEM248 RCN1 PPP3CA GPX3 TLE4 UFM1 ATF4 PRRC2B PRMT1 WTAP SCAF11 TNFRSF12A EIF3I SPARCL1 NFE2L2 DCLK1 SEPTIN11 SMIM3 PFDN2 CYSTM1 SP100 GULP1 LRP1 HNRNPH3 GAS7 TSC22D2 STOM RFK RHOBTB3 CD63 MYCBP2 TWSG1 ISCU CCPG1 JMJD1C RGS2 TNFRSF1A NAP1L1 SPATS2L EPHX1 ANO6 CREBBP SERPING1 OSMR ANTXR1 SLC43A3 TIPARP LAMB2 CALU EIF4A3 THBS2 PLS3 EPS8 TUBB4B NAMPT RPL7L1 MAP4K5 MEIS2 IFNGR1 CMTM3 LMCD1 NXT1 FOSB TIMP2 HNRNPA2B1 CTDSP2 ELF1 RASD1 SLC44A1 CST3 SELENOP CNIH1 UBE2N CNOT4 SPSB1 DEGS1 AIDA NFKB1 SPTBN1 OPTN PLAC9 IMP4 SORBS3 COL18A1 C5orf24 ADD3 TMED7 EIF1B PNRC2 LUZP1 YWHAE SH3PXD2A VASN CCDC50 COL3A1 TRIM56 VAT1 ANKH ARHGAP21 C12orf57 DIMT1 UGDH VCL IL6 ASH1L MRPL32 RBM8A MLXIP SERBP1 MIER1 PLEKHA3 DPT TXN PLPP1 SRSF7 SLIT2 SAMD4B GAS1 BTG3 DDX5 FNIP1 FCGRT UGP2 TMEM43 LGALS3BP GOLIM4 IFITM3 ZNF622 HNRNPU SDF4 SON MMP14 PRELP BOD1 CYBRD1 PDK4 CRISPLD2 TLNRD1 COL6A3 OSBPL8 PSMC4 MAP4 RBPJ SLC38A2 LGALS1 LTBR PHACTR2 C1S COL6A1 TGFB1I1 LUM NFAT5 SNRPB PLAGL1 SLC39A14 WDR43 AFF4 TGIF1 PGRMC1 EIF5 COLEC12 ADAMTS4 YES1 IGFBP4 CLEC2B EGR1 IST1 GNL3 SCPEP1 LHFPL2 RND3 BAZ1A PPP1R12A HEXA MYADM ATP13A3 ZNF207 RPL9 PPFIBP1 IGFBP7 GSN ST3GAL1 TCF4 INPP1 TNFAIP6 FKBP10 HSPH1 TOP1 KDM6B F2R EPB41L2 LAPTM4A PKIG HNRNPC ITM2A EIF4G2 SNX9 EIF1 MBNL2 CDH11 NOP56 TERF2IP MT1A DDX3X AHSA1 RSL24D1 TP53RK BLOC1S6 TMED5 GJA1 CAVIN3 TM2D3 UBE3A EIF3M FBLN5 NUCLEOLIN COL4A1 LIMS1 RPL21 CREB3L1 NUDT4 CREG1 AKR1C3 SNW1 RAB21 PXDN EEA1 ANXA1 MXRA5 SPART RCN3 CLMP RAB32 FUS DHX15 PLIN2 GNL1 CCDC59 PLXDC2 ATP2A2 PABPC4 AKAP13 GYPC ETF1 RUNX1T1 SLIT3 WWTR1 DSE PRKAR1A SH3BP5 CCDC85B PLAU FNDC3A TCEAL9 INHBA SEC62 ZFP36L2 ELN FAM3C SAFB SERPINE2 UBL3 PUM3 FN1 HTRA3 HIVEP2 DCN FMOD COL1A2 SLC20A1 NOP53 FRMD6 ESD OGT WIPF1 LGALS3 FNDC3B REXO2 OGN PCOLCE ISCA1 PLK3 NFIX CKAP4 FOXO3 NOTCH2 CD59 GPBP1 MRPL50 NOVA1 FBL ILF2 PARVA USP53 CDC50A PMEPA1 SFRP4 TGFBR2 GCLM SERINC1 RNF149 EIF3J CD99 MAP2K3 SFRP2 ADM KIAA0930 SRGAP1 PLEKHO1 NDUFAF4 TPM4 NOP58 POLR1F FBLN2 ERRFI1 RPL17 CAVIN1 STIP1 CD55 RRAGA NFKBIA SOCS3 MPZL1 GPC3 AZI2 IFRD1 RSRC2 NCOA7 IPO7 GLT8D2 SKIL ITGB1BP1 THAP2 FHL1 CKB CXCL12 GTPBP4 PHC2 ADAM12 EDNRB ELOC SASH1 PEA15 EMP3 PIK3R1 KIAA1217 COX7A1 MAP3K20 NUCB1 SOD2 PITPNB HBP1 IPO5 UBE2D3 FOS PTPN1 FBLN1 SPRY2 FSTL1 PPP1R15B COL14A1 CEBPZ CYLD KLF10 SLC1A5 DCP1A ABL1 SGCE YBX3 FBN1 UBE2D1 EMC7 PPIC IRS2 FTH1 RPL31 NNMT MAF RSL1D1 AXL NFKBIZ CXCL14 PHLDA3 TSPAN4 ANKRD10 USP47 POSTN CEBPB MYC ZEB1 ATP6V1B2 HSPD1 MEDAG IFT57 TJP1 PDPN GAS6 BIRC2 MARCKS CCDC47 OAF SQSTM1 NOLC1 VCAN EMP1 PALLD CYP1B1 MMP2 MMP23B UTP11 CLDND1 CCNL1 HTRA1 PNPLA8 SDC2 CCT4 CD81 COL1A1 NRIP1 PRNP IER3 VMP1 PRDX6 CTNNAL1 TAX1BP3 CCN1 ZDHHC9 NSRP1 MCFD2 CILP LTBP3 MAP1LC3B DPH3 ZYX IFI27L2 WASL SPRY1 KLHL21 CRTAP NDUFAF2 CREB5 ELL2 BAG3 PPP2CB HNRNPA0 BICC1 RPL22L1 MAFB RBMX SBDS EFEMP1 KPNB1 RNF10 SEC23A PDE4DIP ALKBH5 CSRNP1 TNXB TAF9 PEAK1 TCP1 ZFP36L1 MYOF DDX21 MRTO4 TOMM40 NGDN RAB7A PDGFRA ADD1 TSPAN3 TPT1 PDGFRB CPE DAB2 YWHAG PRP4K PLTP AKAP12 CNN2 TAF7 CCL2

Column: 13073_2026_1711_MOESM2_ESM.xlsx-celltype_markers-Regulatory_T_cell
Genes (1254): ITSN2 ARHGEF6 KMT2E PNN RNASEH2B ZC3H7A IDS C11orf58 CD53 PSMA3 SAMD9 RUNX3 VPS29 RPS26 FCMR TCIRG1 EFHD2 ERP29 EEF1A1 GABARAP VSIR LAIR2 FAM50A CDV3 ORMDL3 FBXO7 SLC2A3 ZBTB1 CORO1B SAFB2 PDIA6 MYL6 GRSF1 CDC123 ATXN2L FLT3LG C12orf57 SF3A3 CD69 ENTPD1 PDCD2 EDF1 ANP32E ITGB1BP1 PTDSS1 RORA STAT1 CSK DENND2D CAPZA1 PTPRCAP ZNF292 PRPF38B RASAL3 TAF15 MBP BUB3 PSMD1 MRPL16 DCTN3 PARP1 EMP3 ATP6V0C NUDT21 CCDC107 RGS10 SLA MAPRE2 EMB CBX3 PFDN5 CGGBP1 PSMC5 XRCC5 TPI1 ZRANB2 PRKCB SRSF7 CD82 RNF213 CYTIP SSU72 FLNA ANKRD10 RASSF5 PSMB6 CLIC1 LSM6 RFTN1 HNRNPA2B1 LEPROTL1 SDF4 PSMA6 SRRM1 H3-3B GBP5 MYH9 ARHGEF1 VCP MSN ATF7IP CD99 DRAP1 RELB SELL PPM1K CHST12 SEPTIN9 LARP7 PTPRC FUBP1 FMNL1 TGOLN2 PMAIP1 SLBP IFT25 SKAP1 R3HDM4 ITGAL ZMAT2 CLDND1 U2AF2 PHF19 ZC3HAV1 RAB1B EED HDAC7 CDC37 ELF1 RAC2 POP5 SF3B1 SF1 TMA7 LGALS9 PHTF2 MAPK1IP1L RIC8A AATF ADH5 CCDC88C OGT YIPF5 PPP1R12A KMT2A TCF7 HADHA NDUFV2 LIMA1 FYN CD7 TLE5 EVL DDX6 MACF1 ARIH2 HNRNPDL DNAJA2 GBP2 TAF10 RPS6KA1 CBFB SMC5 RPL28 DCK RAP1B B3GNT2 DDX5 AP1M1 GRK2 CTLA4 REST LCP1 CAPZB SEPTIN1 MOB1A CMTM3 TUBA4A RPA3 BCL2 OGA CACYBP TACC3 POLR2A SMG1 ITK CCDC85B ARHGDIA POLR2C DNAJC15 SOD1 PARP14 MED4 LYPLA2 STK17A TRNAU1AP DUSP4 RPS6KB2 ATP5F1E NDUFA12 DNAJC8 LMF2 MRPL52 M6PR PPP2R5C SMC1A UBE2I PAK2 CD96 SS18L2 NSD3 USP48 NCKAP1L DYNLRB1 EEF1B2 APRT PSTPIP1 HPRT1 MSI2 THEM4 UBC RNF126 IFI44 SHKBP1 GTF2B ITGA4 ARPC5 AAK1 SNRNP70 PRDM1 ACAT2 ARPC4 NECAP2 TSC22D4 CORO1A GK STARD3 PARK7 PCM1 RNF166 TPR DIAPH1 NEDD9 CYB5B PDCL3 CCNDBP1 NRDC DUSP11 FKBP5 ARHGDIB PSMC3 HELLS STIP1 FAM107B HNRNPM MIER1 PSMD6 RBM22 CREB1 PPP1CA HNRNPUL1 TMX1 AIP FYRD1 RPSA LUC7L3 SYNRG HNRNPF PRKAR1A PCNA DEF6 PFKL CKS2 SHISA5 CASP8 ACTR3 TMEM243 NMI PTPN6 MAPKAPK3 PPHLN1 POP4 TNFRSF1B SPG7 DAD1 CHD3 SH3BP1 SF3B4 PIM2 GPX1 H2AZ2 ACTG1 RHBDD2 PIAS1 H2AZ1 EIF3M SNRPD3 CSRNP1 MCM5 ORAI1 CCDC69 CNN2 PRKACB CMTM7 TRAF1 MCUB FYB1 LPIN2 MAD2L2 PLAAT4 ANP32A ABHD14B CYBC1 TRAF3IP3 LSM7 IL27RA MITD1 LRRFIP1 NIPBL ODF2L COX8A CXCR6 OSBPL8 GCHFR CD58 SH3BGRL3 SURF4 PTBP1 ODC1 SLFN5 SMAP1 NSD1 RAB11FIP1 SERBP1 ACAP1 TPM3 CD3E MYL12A PSME2 ITM2A UBE2D2 MVP ARID5B PSMB8 RBIS TMEM160 LBH BIRC3 CLK1 IFITM1 IQGAP1 RBCK1 EHMT1 ITPA YPEL5 SMC3 EMC6 RCAN3 C12orf75 URM1 SRSF10 CHORDC1 LDHB RSRP1 PFN1 ORMDL1 CREM EMD CDC42SE2 RAB8B RGS2 SAFB CAPN2 TSPAN14 EIF1B PSMD8 ZMYM2 ZNF207 ARHGAP30 EZH2 CAMK4 LMNB1 AKIRIN1 CNPPD1 TBCB ANKLE2 OCIAD2 FBXW5 PMPCB ACIN1 ETV7 SNRPB KCNAB2 CYRIB ACP5 CCDC167 SPATS2L FOXN3 GLOD4 SLAMF1 PSMD13 CEMIP2 DGKZ PNISR PHIP DHRS7 ISCU ATAD2 VIM GRB2 RBL2 HMOX2 ABRACL JAK1 GSTO1 TNIK VCF1 TPST2 NCOA3 OASL H4C3 IFITM2 NOP58 SPTAN1 ZFP36L2 ZBTB38 DNAJC9 HIGD2A SHMT2 HMGB1 TADA3 PHF11 RECQL ANKRD12 ABHD17A ARHGAP15 SH2D1A C19orf25 HUWE1 APOBEC3G CNBP XRN1 RTF2 TEX264 RAB8A GPI AKNA CDK6 NFKB2 PHB2 DEK SYNE2 SH3BGRL CIRBP FGFR1OP2 ILKAP ROCK1 PTPN2 COTL1 P2RY10 NCOR1 HIKESHI PSMA5 CIB1 LRBA NDUFV1 SF3B2 TLK1 ISG15 TRIP12 ACTR2 TRAF5 PPP2R3C WASHC3 USP15 WSB1 SEC11A IRF3 BLOC1S1 SCAMP2 PFKP TNFRSF9 VAMP5 GNG2 EVI2B PPP6C RPL22L1 EIF2AK2 EHD1 SPCS3 THRAP3 CYTH1 AKIRIN2 ARF5 PRKCH FNBP4 RNF149 KIF20B SPN YWHAB ARL6IP6 FRG1 FABP5 RNPS1 SLC38A1 ERBIN RSBN1L HLA-C CD52 SUN2 VDAC3 SDHA RHOA GNAI2 SMARCC2 PPIG DDHD1 EIF4B PSMG2 RCSD1 PTPN22 RBM17 EXOSC8 EML4 TRAT1 LSM8 EIF1 PAIP2 TBC1D10C DCAF11 ANP32B GLG1 IRF7 SLTM TRABD KDM2A CD4 SNX5 RESF1 GPSM3 REL SF3A2 INO80E CENPC ABI1 IL21R ZAP70 ZYX STAG2 GCC2 DDOST CD2BP2 NT5C3A SON TACC1 RASGRP1 SUGT1 MYO1G UBE2N LEF1 ATP5MF SNRNP40 DDX46 CARHSP1 SETX RSRC2 CCSER2 SP100 DNPH1 NUDT5 PPP4R2 SELENOT PPP1R7 PDCD1 FAM111A INPP4B SUSD3 AUP1 MED10 IL10RA RAB11B BAX MRFAP1L1 CASP4 PLEKHJ1 OPTN MPHOSPH8 SKA2 NRBP1 SNRPC CEP350 WDR33 BAZ1A SAMHD1 ICOS PRNP COMMD8 NDUFS7 INTS11 CNTRL SMARCA5 OAS1 PNRC2 CBLB GTF2F1 CD28 PIM1 IL2RB SHFL FIP1L1 PTPN11 STK17B RNF19A TANK HTATIP2 NABP1 CNIH1 BATF CD37 PSME1 CD247 YWHAZ DCPS RNF145 PPP4R3A UBXN4 PIK3IP1 TMC6 CD74 PRPS1 CALM3 CFL1 LCP2 TMX4 RHOH SAE1 PDE4B FAS IRF1 LAP3 TUT4 TAOK3 SNX6 RBPJ ACAP2 GTF3C6 SPSB3 TOX2 HDAC1 PRMT2 DUSP2 BCLAF1 CD48 PELI1 ECHDC1 MDH1 WIPF1 ANXA7 DNAJA1 UCP2 NUDT22 S100A4 ARPC2 HSPA8 HK1 ADGRE5 NR3C1 HLA-DRB5 SERPINB1 PKM EIF3D N4BP2L2 RNASET2 TNIP2 MESD IAH1 CCNH TIGIT HMGB2 HMGN4 DDX39A FKBP1A CTSA ITGB1 SF3A1 ATXN1 B2M OTUB1 ANKRD11 ILK NT5C ARPC1B U2SURP ADAR HLA-F WDR82 ZDHHC12 UBE2D3 CDKN1B SERPINB9 HDIP1 SAMD9L NLRC5 NUCB1 POLR2E EPB41 CPSF6 CAP1 ATRX DBNL SSNA1 EXOSC1 VASP MAGEH1 LTB CTCF TNFAIP3 ATP6V0E2 SIRAL2 ESYT1 TPM4 SH2D2A CALR HIF1A SPOCK2 NUP50 SIRT7 SOCS1 GALM DOK2 HNRNPC FXYD5 MIIP ISG20 ARPC3 PPP1R18 PPM1G CLPP RALGDS IKZF1 DDX17 TRIM69 SH3KBP1 WDR1 ICAM3 CCNI EIF5A ANAPC16 SMARCE1 RBM3 DNAJC7 HNRNPR CD2 NFATC2 CSDE1 ARHGAP4 TSLIG1 STAT3 COMMD1 MAX FKBP8 ILF3 BTG1 LNPEP LTA EWSR1 DCP2 SRSF11 DERL2 CCL5 ARID5A EIF3G TYMP TXNDC15 ADD3 UBE2L3 PYHIN1 YME1L1 PARP10 NASP KRR1 IFI27L2 RANBP1 CEP57 MAP4K1 HLA-B TPP1 NKTR SEMA4D ANKRD44 SNRPA RILPL2 MRPL54 GIT2 BRD2 RHOG GYPC VPS13C ARRB2 APOBEC3C FNBP1 TINF2 VPS51 SRA1 ATP5IF1 WNK1 TFRC KHDRBS1 NSA2 C9orf78 SMARCA2 POLR2G JUNB GIMAP7 CCM2 CMC2 EPSTI1 SP140 HLA-E TNFRSF25 LBR ARF6 GPR108 IRF2 PPP1R2 PCBP1 MCM3 TMUB1 IGFLR1 SZRD1 IFI35 NDFIP1 IK SEPTIN6 LIMD2 GAPDH SUPT16H NPM1 GBP4 PTTG1 GNG5 SEPTIN2 APOL6 CHMP1A TRAPPC1 ATG12 PCBP2 OXA1L CXCR4 CD320 IMP3 SELPLG OGFR LCK BTG3 DAZAP2 LUC7L2 FRYL FIBP IL2RG ARL6IP5 ATP5MG GSDMD DNTTIP2 NFATC2IP PRP4K CLEC2B OXNAD1 ARID4B IL32 LIMS1 BST2 MYCBP2 SNX9 RNF10 DUT RPA2 ACAA1 RGS1 FERMT3 H3-3A IFI44L MIS18BP1 PTPN1 THYN1 FLOT2 DNMT1 PLK3 SRSF4 POU2F2 TCF25 TPT1 NOL7 FLII HCST DOCK2 SRRT NDUFA3 PCSK7 SUB1 PRDM2 TNIP1 XAF1 NUCLEOLIN RABGAP1L HSPA4 IL2RA CXCL13 FDX1 ATG5 FAU ARL4C UBXN1 CYFIP2 MAF SAMSN1 PPP1CC PSIP1 CHD2 SRSF5 MRPS6 PTPN7 ZNF638 SRGN HNRNPH3 PAG1 HNRNPA3 CFLAR BIN2 RBM8A SUMO2 BOD1L1 ANXA11 SP110 ZNF644 IKZF3 STARD7 RHOF RBM25 SLU7 ELAVL1 RGCC GNB2 COX5A WAS MFF BCL7B SASH3 TSPAN5 ETHE1 WAPL ITGAE PHLDA1 RNF4 IFNAR2 GLRX PSMF1 CHMP4A ZNF655 GIMAP4 RAB27A RALY STK4 LSM14A CD6 MTF2 DOCK8 EZR RPL36AL TAGAP TERF2IP CHD4 TSHZ2 LAPTM5 STAM NICOL1 DCTN2 EPS15 EIF4G2 CCDC91 LPXN ZNFX1 CD84 GSTK1 CST7 PDCD10 TRIM38 PNRC1 GRAMD1A BPTF UBA2 ALDOA PLP2 ETS1 DNAJB14 SEC11C SRPRA CASP1 HP1BP3 ARHGAP45 NFYC LAT G3BP2 HNRNPA1 NDFIP2 PHYKPL ARHGAP9 SNRNP200 KDM5A MGAT1 UBTF RNF167 TNFRSF18 PCED1B SLC25A3 EIF4E2 CD3G KRAS VOPP1 GABPB1 CHTF8 HPCAL1 CIAO1 POLR1D KPNB1 BIRC6 TRIM22 LSP1 RAN REX1BD LAG3 DDX24 CNOT1 TXNIP PNKP TCERG1 PBXIP1 TGFB1 TAP1 RFC1 ZNF331 APBB1IP SNW1 ITGB2 POLR1H LASP1 FNTA TSPYL2 ARL6IP4 HMGN2 MCL1 PARP9 FUS TRAPPC4 JAK3 SNRPA1 HCLS1 KXD1 PGK1 NDUFB3 GBP1 IL16 BBLN UXT CARD16 NONO CALM1 GGNBP2 PIN1 NARF BIN1 ARGLU1 EIF3F LY6E POLR3GL CHD1 CD44 PDCD4 CTSC TAF1D USP47 COMMD6 DPP7 BAZ1B TNFAIP8 TNFRSF4 UFD1 AKR1B1 ATP2B4 UBE2L6 DGUOK PRRC2C PGAM1 TMSB10 COMMD7 TMC8 SIRPG GTF3A CCND3 IMMT ANAPC5 CDK2AP2 MAP2K3 PPP4C IQGAP2 ELMO1 B3GAT3 COQ10B SYF2 CD3D ERICH1 CD27 SNX17 CCAR1 ATP5F1D HINT1 STING1 TMPO KIF2A AKAP13 IFI16 SFXN1 CCDC12 BTN3A2 HLA-A SFPQ CDC42 ANXA6 NCF4 CNOT6L FOXP3 SMC2 AP1S2 TOX RHOT2 CELF2 OSTF1 OAS2 DR1 XRCC6 POLD4 EPC1 HAUS1 OAZ1 BECN1 COPS3 ARLN HNRNPK ALOX5AP ATP5F1A SPPL2A EIF4H PRF1 ARL5A TRIR NFAT5 MBNL1 SIT1 NUDT1 STAT4 PAXX JPT1 TBC1D4 PET100 PPIA PSMB9 FBLN7 TLN1 PKN1 TWF2 RGS19 TRADD TSC22D3 PAFAH1B1 GDI2 YWHAQ PSMB10 SEPTIN7 PA2G4 ARPC5L SMAP2 CALCOCO2 TTC39C SMC4 EID1 RTRAF HNRNPLL MAT2B TMOD3 CNPY3 CKLF IL7R TRAPPC2L DDX3X IGBP1 CXCR3 RTCA RAP1A TAPBP CD47 PRR13 KLRB1 RBMX GLIPR1 ATM LRP10 SLC7A5 GMFG BCL11B SIGIRR SARAF CYBA CCND2 VPS28 CIAO2B TNFRSF14 DECR1 GZMM PSMD7 DGKA MX1 TMEM50A GLS TGS1 SMCHD1 PRPF40A GPBP1 MZT2A SNAP23 TMSB4X PHF3 NAPA NAP1L4 PPM1M SCAF11 TIAL1 TMEM248 GPRIN3 CYLD BLOC1S2 LYST CLEC2D CMTM6 PRPF8 GPATCH8 STK10 PHACTR2 ACTB SESN3 TNRC6B SPCS1 ARID4A ENO1 CD5

Column: 13073_2026_1711_MOESM2_ESM.xlsx-celltype_markers-CD4_T_cell
Genes (745): ITGAE ITGB7 SEPTIN2 TOMM7 ITGA4 DEF6 EHD1 RPL30 FKBP11 OXA1L FXYD5 CD40LG FKBP5 DOCK8 ATM RPSA N4BP2L2 SNRPN TC2N NFATC2 CEMIP2 UCP2 HNRNPA1 RPL19 SRPRA CORO1A IFI16 VIM ISG20 TBC1D10C BIRC3 KRTCAP2 RCAN3 RPL6 RPA2 CCM2 ICAM2 YWHAB YPEL5 SH3BP1 MPHOSPH8 CFLAR TWF2 UBE2D3 EML4 PSMA5 MAT2B ATP5F1D RHOH EIF2S3 RAP1B FYRD1 NLRC5 DUSP1 TNRC6B RABGAP1L HLA-C PCBP2 TMX4 CYRIB HMGN4 H3-3B CNBP RNF19A FERMT3 RPS27 OSTF1 ARHGAP15 IRF7 NCF1 SH2D1A EVL LBH TAF1D RIPOR2 PRPF38B TMC8 ACTG1 FKBP8 CNPY3 RESF1 MAL POLR1H PTPN7 TNFRSF1B RBL2 GBP1 CYTH1 CD3E GGNBP2 CIRBP PNRC2 VASP S100A4 DNAJB1 BTG1 RPS23 PSME1 FYB1 GNG2 ATP6V0C TRAT1 IL2RB GIMAP7 PCBP1 DUSP2 MCUB RPS29 ESYT1 MYO1F OSBPL8 CLIC1 ITGB2 CDK2AP2 ARHGAP45 CDC42SE1 CASP4 TRABD BTN3A2 NHERF1 CMC2 SEMA4D PFDN5 MED10 PAK2 FGFR1OP2 ADD3 BRD2 VAMP5 TPR TMA7 CCR7 LDLRAP1 SF3B1 CCDC107 MIER1 SS18L2 FCMR FOS MYH9 ARPC2 MYO1G RPL36A RPL24 LSM8 ITM2C PTPN6 RNF167 TRAPPC1 RPL18A FUS ARL4C RNF149 LSP1 SH2D2A CCNH ORMDL1 STK17B HCST TNFRSF25 LAPTM5 SLFN5 SYNE2 RPL4 PAXX LYAR RPL37 CD47 OGFR SOCS3 LEPROTL1 PHF11 STAT4 LEF1 PNRC1 NKG7 SNRPD2 TSPYL2 RPS25 SAMHD1 RPL36AL C9orf78 IL7R PDE3B FYN TERF2IP PIK3R1 SRSF7 ABRACL TLE5 CIAO2B TTC39C SMAP2 TAF15 SPN APOBEC3G FLOT2 HP1BP3 GTF2B CDC42EP3 UBAC2 GBP2 OTUB1 NKTR RPL35A ARL6IP5 LIMD2 RNASEH2B CDKN1B MYCBP2 CD37 CTSC CFL1 SNRNP200 CAPN2 HSD17B11 PCSK7 GBP5 ITM2A BCL7B VPS13C LDHB RPS14 CCNDBP1 LSM6 ANKRD44 TPST2 LCP2 RPS26 TNIP1 EPC1 CSK DOK2 VAMP2 RPL39 TAPBP ARHGDIA HSPA8 NAP1L4 CD99 PIAS1 RPL22 GLIPR1 JAK1 EPB41 CDC42SE2 EIF3L STK10 IRF3 SKAP1 RNF166 M6PR PPP3CC CYTIP RPS7 RPL13 MBNL1 CALCOCO2 FMNL1 RPL14 RGS14 ARHGDIB PDCL3 GIMAP6 NR4A2 EIF4A2 RPS13 CYFIP2 RPL18 PAFAH1B1 JAK3 RPL17 EEF1D CLK1 RASAL3 DGCR6L CALM1 EIF3G CSRNP1 PDCD4 IFITM1 HLA-B PFN1 CORO1B CKLF CNN2 CST7 RBM25 ITGAL SUN2 TPT1 ABHD14B UBE2L6 LPIN2 SUSD3 SF3B2 AAK1 BATF DDX3X MSN RPL32 SERPINB1 TSC22D3 GYPC CD53 SPSB3 CAP1 FNBP1 RPL5 DDX17 ZNF331 TNFAIP8 ACTR3 VPS51 ATP6V0E2 APBB1IP GPR65 PRPF8 RASA2 KMT2A NACA TSC22D4 RGCC PRKACB CXCR4 EEIG1 SELL SYTL1 TUT4 GTF3A EEF1B2 RPL7A KMT2E PNISR HNRNPF GSTK1 DCK ARHGAP9 RAB27A RPL9 FLNA PBXIP1 THYN1 B2M THEM4 LCK CYBA MBP FAM107B CARD16 PSMB8 GIMAP2 SASH3 TES SRRT HCLS1 TAP1 HNRNPA2B1 SF3A2 SEPTIN1 SSU72 GLIPR2 RPS3A HNRNPDL EMD ZFP36L2 PIM2 ICAM3 IL10RA RSBN1 ALDOA FGD3 EIF1 GPSM3 TNFRSF14 RAP1A NIPBL SH3KBP1 SOCS1 STAT3 OCIAD2 PTPRCAP RUNX3 HMOX2 CYBC1 MFNG STAT1 H2AZ1 FNBP4 SCAF11 GZMM PABPC1 REST PHF3 IFI27L2 ZYX COTL1 WAS APRT PRR13 TPM3 H2AZ2 ARPC3 CRYBG1 ITM2B CYLD CCL5 RNF213 RPLP1 PPP1CA RPS21 GPRIN3 CD2 EWSR1 COMMD6 CD48 CCDC88C CCDC85B MED29 BIN1 PSMB10 NUCB1 PHYKPL RPL21 SEPTIN6 CXCR3 ZAP70 RAC2 PIK3IP1 HLA-A CITED2 DIAPH1 TRIM22 PNPLA2 ARPC1B IKZF1 NOSIP ANXA11 TUBA4A IRF1 GZMA TSEN54 CD96 ARID4B DGKA CD247 PNP AQP3 AIP CD82 ADGRE5 RAB1B RPLP2 PTPRC PLP2 USP15 STK4 TGFB1 TRIR METTL23 RHOT2 ARID5A ARF5 CTSA SRSF8 POLR3GL SH3BGRL3 SYNE1 PDLIM2 AKAP13 AKIRIN1 CD3D IL2RG SP100 LTB RBCK1 GZMK TMC6 LPXN MICOS13 PRMT2 RPL11 TCF7 RPS27A GCC2 EEF1A1 MRFAP1L1 DGKZ SEPTIN9 GPR183 PHF1 MGAT4A RILPL2 RHOA SIGIRR IDS PPP2R5C EMP3 PPM1K WIPF1 ZC3HAV1 CD6 USP3 LYSMD2 RNF126 ISCU BUB3 CLEC2B SIT1 C12orf57 CTSW JUNB BCL11B UBXN1 ATRX CCSER2 NOP53 CELF2 RPS3 CD8A VSIR FAU CD52 RPS8 PSMB9 CD5 EEF2 PPP1R2 CLDND1 SAMSN1 OPTN EMB STK17A KIF2A NOP58 ACAP1 PARP8 KLF6 CAPZB RPS12 PLK3 SLC38A1 CDK5RAP3 TNFAIP3 ERP29 CMTM3 ZFP36 DRAP1 ITK REX1BD KLRB1 RPL10 SLA ANXA6 UBE2D2 DAZAP2 PRKCH CMTM7 H4C3 CIB1 SFXN1 CLEC2D SHISA5 SSH2 SMCHD1 CD69 DPP7 SF1 ACTB MAX LAT TSPAN14 MCL1 PIM1 SRGN LNPEP POLD4 CD8B SRSF5 IL32 RPL34 GYG1 PSMA6 CAMK4 RPS15 CHST12 GPBP1 HERPUD2 GABARAP ARRB2 PRRC2C HIGD2A RBM3 TRADD SARAF MVP GIMAP4 AHNAK HLA-F PSMF1 RACK1 SORL1 RPL29 IL16 PAIP2 FLT3LG REL LCP1 GMFG PASK HSPH1 ALOX5AP ROCK1 RPL28 PSTPIP1 HPCAL1 SSR2 HNRNPUL1 CDC25B SYNRG RORA ACAP2 SEPTIN7 GSDMD RGS1 UXT EZR SCML4 HSPA1B LRRFIP1 CASP8 CCND3 IRF2 TCIRG1 SNX6 CD44 DDX24 SLC2A3 HLA-E DNAJB14 RPL36 UTRN TMSB4X PSME2 ABLIM1 GOLGA7 DBNL PAG1 HOPX EIF3F CCND2 R3HDM4 PTGER4 ST3GAL1 RBIS SELPLG KCNAB2 ARHGEF1 TMEM243 SNX17 RSRP1 CD27 XAF1 PDE4B NELL2 SPTAN1 BIN2 RHOF SHFL NR3C1 CD3G PHB2 RNF44 DENND2D ARHGAP4 DDX5 KLF2 DHRS7 IL27RA ANXA1 ITSN2 NCOR1 PSIP1 IFITM2 CHD1 RGS19 DAXX RBMS1 ANKRD12 H3-3A SCAMP2 ARHGAP30 FOXN3 RAB11B DR1 ANP32B TGFBR2 MLLT6 ODF2L IKZF3 RPS15A PPP1R18 EIF4B DDX6 AKNA FBXO7 RASSF5 OGT CNOT6L RGS10 INPP4B RHOG CREM THRAP3 CALM3 MYL12A RNASET2 EIF3K CDC37 CSDE1 NSA2 PLEC NMRK1 RCSD1 TAGAP RPS19 SPOCK2 SF3A1 RPS28 ETS1 TRAF3IP3 CD7 NDFIP1 SHKBP1 OXNAD1 TXNIP NECAP2 PPP1R12A IQGAP2 MACF1 CBLB PLAAT4 WDR1 FLI1 CHD2
